Source: Rummagene, which extracts columns of genes from supplementary tables. Genes are given as human symbols even where the study used another organism, and not in the table's order.

Genes (5): GYPC MDFIC GC ASAH1 LCN1
Column: sensors-22-01592.nxml--Unnamed_0
Caption: to other chromatography techniques. Conversely, it is expensive, with complex maintenance and preparation procedures. **Table 1**  Application, advantages, and disadvantages of chromatographic methods in clinical trials. and participation rateCCGPCTLCACDLCHICGCIECRP-HPLC

Paper: PMC8875021
